Paper: PMC3605756
Gene lists read by software from the paper's tables and supplementary files (Rummagene). Names were converted to human gene symbols, whatever the organism studied; row order is not kept.

Column: v1.xml-Table_1-Human_Gene_Symbol_HUGO; v1.xml-Table_3-Gene
Genes (10): SLC4A1, SLC4A2, SLC4A11, SLC4A10, SLC4A3, SLC4A4, SLC4A8, SLC4A5, SLC4A7, SLC4A9

Column: v1.xml-Table_1-Protein_name
Genes (6): SLC4A10, SLC4A8, SLC4A3, SLC4A1, SLC4A11, SLC4A5

Column: v1.xml-Table_2-Unnamed_0
Genes (8): SLC4A1, SLC4A5, SLC4A3, SLC4A11, SLC4A4, SLC4A10, SLC4A9, SLC4A8
